Paper: PMC9548146
Gene lists read by software from the paper's tables and supplementary files (Rummagene). Names were converted to human gene symbols, whatever the organism studied; row order is not kept.

Column: 13062_2022_340_MOESM24_ESM.xlsx-TargetGene_OS_Cox-Supplementary_Table_10; 13062_2022_340_MOESM24_ESM.xlsx-TargetGene_PFS_Cox-Supplementary_Table_11
Caption: genes and forty PFS-related genes were identified, respectively (Fig. 3A, B and Additional file **24**)  Additional file 24: Table S11. Univariate Cox analysis of cuproptosis-related targeted genes in KIRC
Genes (83): ACAA1, ACADSB, ACAT1, AIFM1, ALAS1, ALDH6A1, ATP1B1, ATP6V0B, ATP6V0C, ATP6V0E1, ATP6V1C1, ATP6V1F, ATP6V1G1, BAX, BDH2, CASP7, COX5B, COX6B1, COX6C, COX7A2L, CPT1A, CYB5A, CYCS, DECR1, DLD, ECH1, ECHS1, GOT2, GPI, GPX4, GRPEL1, HCCS, HSPA9, HTRA2, IDH1, IDH2, IDH3G, LDHA, LDHB, LRPPRC, MDH2, MPC1, MRPL11, MRPL15, MRPL35, MRPS11, MRPS12, MRPS30, MTRR, NDUFA5, NDUFB1, NDUFB2, NDUFB4, NDUFB7, NDUFB8, NDUFC1, NDUFS1, NDUFS3, NQO2, OGDH, PDK4, PHB2, PRDX3, RHOT2, SDHA, SDHB, SDHC, SDHD, SLC25A11, SLC25A5, SUPV3L1, TIMM17A, TIMM50, TIMM8B, TIMM9, UQCR11, UQCRB, UQCRC1, UQCRC2, UQCRFS1, UQCRH, VDAC1, VDAC2

Column: 13062_2022_340_MOESM18_ESM.xlsx-Supplementary_Table_5-Unnamed_1; 13062_2022_340_MOESM17_ESM.xlsx-Supplementary_Table_4-Supplementary_Table_4; 13062_2022_340_MOESM15_ESM.xlsx-Supplementary_Table_2-Supplementary_Table_2; 13062_2022_340_MOESM14_ESM.xlsx-Supplementary_Table_1-Supplementary_Table_1
Caption: different subtypes in KIRC and BRCA (Additional file 2: Fig. S2B and Additional file **18**)  Additional file 18: Table S5. Subtype distribution of CRGs in multiple cancers
Genes (17): ATP7A, ATP7B, CDKN2A, DBT, DLAT, DLD, DLST, FDX1, GCSH, GLS, LIAS, LIPT1, LIPT2, MTF1, PDHA1, PDHB, SLC31A1

Column: 13062_2022_340_MOESM25_ESM.xlsx-Supplementary_Table_12-Supplementary_Table_12
Caption: method was used to establish the CRP model (coefficient value see in Additional file **25**)  Additional file 25: Table S12. CRP genes and each coefficient
Genes (17): ACADSB, ACAT1, AIFM1, ALDH6A1, ATP1B1, ATP6V1C1, BDH2, COX5B, DLD, HSPA9, MPC1, OGDH, PDK4, PRDX3, RHOT2, SDHC, SDHD

Column: 13062_2022_340_MOESM28_ESM.xlsx-PROTEIN_SECRETION-Unnamed_1
Caption: 2E, there are significantly correlation with the prognosis of multiple cancer types (Additional file **28**)  Additional file 28: Table S15. The expression and prognostic analysis of the other significant GSEA terms
Genes (94): ABCA1, ADAM10, ANP32E, AP1G1, AP2B1, AP2M1, AP2S1, AP3B1, AP3S1, ARCN1, ARF1, ARFGAP3, ARFGEF1, ARFGEF2, ARFIP1, ATP1A1, ATP6V1B1, ATP6V1H, ATP7A, BET1, BNIP3, CAV2, CD63, CLCN3, CLN5, CLTA, CLTC, COG2, COPB1, COPB2, COPE, CTSC, DNM1L, DST, EGFR, ERGIC3, GALC, GBF1, GLA, GNAS, GOLGA4, GOSR2, ICA1, IGF2R, KIF1B, KRT18, LAMP2, LMAN1, M6PR, MAPK1, MON2, NAPA, NAPG, OCRL, PAM, PPT1, RAB14, RAB22A, RAB2A, RAB5A, RAB9A, RER1, RPS6KA3, SCAMP1, SCAMP3, SCRN1, SEC22B, SEC24D, SEC31A, SGMS1, SH3GL2, SNAP23, SNX2, SOD1, SSPN, STAM, STX12, STX16, STX7, TMED10, TMED2, TMX1, TOM1L1, TPD52, TSG101, TSPAN8, USO1, VAMP3, VAMP4, VPS45, VPS4B, YIPF6, YKT6, ZW10

Column: 13062_2022_340_MOESM28_ESM.xlsx-ADIPOGENESIS-Symbol
Genes (186): ABCA1, ABCB8, ACAA2, ACADL, ACADM, ACADS, ACLY, ACO2, ACOX1, ADCY6, ADIG, ADIPOR2, AGPAT3, AIFM1, AK2, ALDH2, ALDOA, ANGPT1, ANGPTL4, APLP2, APOE, ARAF, ARL4A, ATL2, ATP1B3, BAZ2A, BCKDHA, BCL2L13, BCL6, C3, CAT, CCNG2, CD151, CD302, CD36, CDKN2C, CHCHD10, CHUK, CIDEA, CMBL, CMPK1, COL15A1, COL4A1, COQ3, COQ5, COQ9, COX6A1, COX7B, COX8A, CPT2, CRAT, CS, CYC1, CYP4B1, DBT, DDT, DECR1, DGAT1, DHCR7, DHRS7, DHRS7B, DLAT, DLD, DNAJB9, DNAJC15, DRAM2, ECH1, ECHS1, ELOVL6, ENPP2, EPHX2, ESRRA, ESYT1, ETFB, FABP4, FAH, FZD4, G3BP2, GADD45A, GBE1, GHITM, GPAM, GPD2, GPHN, GPX3, GPX4, GRPEL1, HADH, HIBCH, HSPB8, IDH1, IDH3A, IDH3G, IFNGR1, IMMT, ITIH5, ITSN1, JAGN1, LAMA4, LEP, LIFR, LIPE, LPCAT3, LPL, MAP4K3, MCCC1, MDH2, ME1, MGLL, MGST3, MRAP, MRPL15, MTCH2, MYLK, NABP1, NDUFA5, NDUFAB1, NDUFB7, NDUFS3, NKIRAS1, NMT1, OMD, ORM1, PDCD4, PEMT, PEX14, PFKFB3, PFKL, PGM1, PHYH, PIM3, PLIN2, POR, PPARG, PPM1B, PPP1R15B, PRDX3, PREB, PTCD3, PTGER3, QDPR, RAB34, REEP5, REEP6, RETSAT, RIOK3, RMDN3, RNF11, RREB1, RTN3, SAMM50, SCARB1, SCP2, SDHB, SDHC, SLC19A1, SLC1A5, SLC25A1, SLC25A10, SLC27A1, SLC5A6, SNCG, SOD1, SORBS1, SOWAHC, SPARCL1, SSPN, STAT5A, STOM, SUCLG1, SULT1A1, TALDO1, TANK, TKT, TOB1, TST, UBC, UBQLN1, UCK1, UCP2, UQCR10, UQCR11, UQCRC1, UQCRQ, VEGFB, YWHAG

Column: 13062_2022_340_MOESM28_ESM.xlsx-MTORC1_SIGNALING-Symbol
Genes (185): ABCF2, ACACA, ACLY, ACSL3, ACTR2, ACTR3, ADD3, ADIPOR2, AK4, ALDOA, ARPC5L, ASNS, ATP2A2, ATP6V1D, AURKA, BCAT1, BTG2, BUB1, CACYBP, CALR, CANX, CCNF, CCNG1, CCT6A, CD9, CDC25A, CFP, COPS5, CTH, CTSC, CXCR4, CYB5B, CYP51A1, DAPP1, DDIT3, DDIT4, DDX39A, DHCR24, DHCR7, DHFR, EBP, EDEM1, EEF1E1, EGLN3, EIF2S2, ELOVL5, ELOVL6, ENO1, ETF1, FADS1, FADS2, FDXR, FGL2, FKBP2, G6PD, GAPDH, GBE1, GCLC, GGA2, GLA, GLRX, GMPS, GOT1, GPI, GSK3B, GSR, GTF2H1, HK2, HMBS, HMGCR, HMGCS1, HPRT1, HSP90B1, HSPA4, HSPA5, HSPA9, HSPD1, HSPE1, IDH1, IDI1, IFRD1, IGFBP5, IMMT, INSIG1, LDHA, LDLR, LGMN, LTA4H, M6PR, MAP2K3, MCM2, MCM4, ME1, MLLT11, MTHFD2, MTHFD2L, NAMPT, NFIL3, NFYC, NHERF1, NMT1, NUFIP1, NUP205, NUPR1, P4HA1, PDAP1, PDK1, PFKL, PGK1, PGM1, PHGDH, PIK3R3, PITPNB, PLK1, PLOD2, PNO1, PNP, POLR3G, PPA1, PPIA, PRDX1, PSAT1, PSMA3, PSMA4, PSMB5, PSMC2, PSMC4, PSMC6, PSMD12, PSMD13, PSMD14, PSME3, PSMG1, PSPH, QDPR, RAB1A, RDH11, RIT1, RPA1, RPN1, RRM2, RRP9, SC5D, SCD, SDF2L1, SEC11A, SERP1, SHMT2, SKAP2, SLC1A4, SLC1A5, SLC2A1, SLC2A3, SLC37A4, SLC6A6, SLC7A11, SLC7A5, SORD, SQLE, SQSTM1, SRD5A1, SSR1, STARD4, STC1, STIP1, SYTL2, TBK1, TCEA1, TES, TFRC, TM7SF2, TMEM97, TOMM40, TPI1, TRIB3, TUBA4A, TUBG1, TXNRD1, UBE2D3, UCHL5, UFM1, UNG, USO1, VLDLR, YKT6

Column: 13062_2022_340_MOESM23_ESM.xlsx-Supplementary_Table_10-Supplementary_Table_10
Caption: calculated the oncogenic potential genes using oncoScore and oncoScape algorithms in TCGA-KIRC (Additional file **23**)  Additional file 23: Table S10. OncoSore and oncoScape of CEScore-related genes
Genes (181): ABCB7, ACAA1, ACAA2, ACADM, ACADSB, ACADVL, ACAT1, ACO2, AFG3L2, AIFM1, ALAS1, ALDH6A1, ATP1B1, ATP6AP1, ATP6V0B, ATP6V0C, ATP6V0E1, ATP6V1C1, ATP6V1D, ATP6V1E1, ATP6V1F, ATP6V1G1, ATP6V1H, BAX, BCKDHA, BDH2, CASP7, COX10, COX11, COX15, COX17, COX4I1, COX5A, COX5B, COX6A1, COX6B1, COX6C, COX7A2, COX7A2L, COX7B, COX7C, COX8A, COXFA4, CPT1A, CS, CYB5A, CYC1, CYCS, DECR1, DLAT, DLD, DLST, ECH1, ECHS1, ECI1, ETFA, ETFB, ETFDH, FDX1, FH, FXN, GLUD1, GOT2, GPI, GPX4, GRPEL1, HADHA, HADHB, HCCS, HSD17B10, HSPA9, HTRA2, IDH1, IDH2, IDH3A, IDH3B, IDH3G, IMMT, ISCA1, ISCU, LDHA, LDHB, LRPPRC, MAOB, MDH1, MDH2, MFN2, MGST3, MPC1, MRPL11, MRPL15, MRPL34, MRPL35, MRPS11, MRPS12, MRPS15, MRPS22, MRPS30, MTRF1, MTRR, MTX2, NDUFA1, NDUFA2, NDUFA3, NDUFA5, NDUFA6, NDUFA7, NDUFA8, NDUFA9, NDUFAB1, NDUFB1, NDUFB2, NDUFB3, NDUFB4, NDUFB5, NDUFB6, NDUFB7, NDUFB8, NDUFC1, NDUFC2, NDUFS1, NDUFS2, NDUFS3, NDUFS4, NDUFS6, NDUFS7, NDUFS8, NDUFV1, NDUFV2, NNT, NQO2, OAT, OGDH, OPA1, OXA1L, PDHA1, PDHB, PDHX, PDK4, PDP1, PHB2, PHYH, PMPCA, POR, PRDX3, RETSAT, RHOT1, RHOT2, SDHA, SDHB, SDHC, SDHD, SLC25A11, SLC25A12, SLC25A20, SLC25A3, SLC25A4, SLC25A5, SLC25A6, SUCLA2, SUCLG1, SUPV3L1, SURF1, TIMM10, TIMM13, TIMM17A, TIMM50, TIMM8B, TIMM9, TOMM22, UQCR10, UQCR11, UQCRB, UQCRC1, UQCRC2, UQCRFS1, UQCRH, UQCRQ, VDAC1, VDAC2, VDAC3
